Paper: PMC11133974
Source: Rummagene, which extracts columns of genes from supplementary tables. Genes are given as human symbols even where the study used another organism, and not in the table's order.

Column: main.nxml-Table_3-Gene_Symbol1
Genes (22): ASIC3, MS4A1, AP3B2, SPAAR, FCRLA, ALPI, COL5A1, LYVE1, APOLD1, GP2, PDK4, BTNL9, ALOX12, FABP7, FABP6, TFF2, GSTA2, CD79B, CCL14, MEF2B, FLT1, GPRC5B

Column: main.nxml-Table_5-Gene_Symbol
Genes (8): CCL20, CSF3, IL21, SPP1, C5, OSM, CCL26, TNFSF14
